Paper: PMC3887307
Gene lists read by software from the paper's tables and supplementary files (Rummagene). Names were converted to human gene symbols, whatever the organism studied; row order is not kept.

Column: bjc2013719a.nxml--Unnamed_0
Caption: **Table 1**  Median (IQR) CAF circulating levels at T0, T1, and ΔVEGFMedian (IQR)VEGFR1VEGFR2cKITIL6IL8IL12HGFTGFβ
Genes (6): FLT1, CXCL8, HGF, VEGFA, KDR, IL6
